Paper: PMC8497824 (part 4 of 4)
Source: Rummagene, which extracts columns of genes from supplementary tables. Genes are given as human symbols even where the study used another organism, and not in the table's order.

Column: Table_3.xlsx-Sheet1-Unnamed_5
Caption: genes in the T-BET- and EOMES-overexpression cultures, respectively ( Figure 3B , right panel; **Supplementary Table 3**)  Click here for additional data file
Genes (51): ACVR2B, ADGRG1, AFAP1L2, AIF1, ARHGEF3, ARRDC5, ATP1B1, C19orf38, CLEC7A, CPNE7, CTSH, CYBB, DDAH2, DENND6B, FARP1, FCGR2B, FCGR3A, FHIT, GAPT, GNAL, GNLY, GPR82, GRAMD1B, IER3, INPP4B, JUNB, KRT81, LMNA, MB, MCC, MMP25, NCF2, NEIL1, POLR3H, POU2F2, PRSS16, PTPN14, RASSF8, S100Z, SH2D2A, SLC44A1, SPINK2, SPINT2, SPON2, TBX21, TIAM1, TIAM2, TMEM123, USP20, VDR, ZEB2

Column: Table_3.xlsx-Sheet1-Unnamed_10
Caption: genes in the T-BET- and EOMES-overexpression cultures, respectively ( Figure 3B , right panel; **Supplementary Table 3**)  Click here for additional data file
Genes (98): ABI2, ACAA2, ATP1B1, ATXN10, BBIP1, BLTP1, C19orf38, CCDC102A, CCDC152, CCL1, CCL23, CD160, CENPV, CIT, COXFA4L3, CTNND1, CX3CR1, CXCR1, CYRIA, E2F8, EGLN3, EGR1, ELAPOR2, ERMP1, ESCO2, FAM216A, FCGR2A, FCGR2B, FCGR3A, FGFBP2, FHL3, FOXM1, FZD6, GAPT, GNLY, GPR82, GPSM2, GRAMD1B, HLX, HSDL2, IKZF3, INPP4B, ITGAX, JUNB, KIF20A, KIF23, KLF3, KLRG1, KRT81, LAP3, LILRA2, LRFN1, LY86, LYST, MACF1, MBOAT7, MOSPD3, MRM1, MYO9B, N4BP2L2, NCF2, NPC2, NSUN3, PACSIN2, PARVB, PATL2, PDGFD, PGM1, PLEC, POLQ, POLR3B, POU2F2, PSMG3, PTPRK, RASGRP2, RASSF8, SBK1, SH3YL1, SLC43A3, SLC44A1, SMIM24, SPAG5, SPC24, SPINK2, SPOCK2, SWAP70, SYNE2, TADA2A, TGFBR2, TMEM123, TMEM200A, TRIP13, TTC9, ZEB2, ZNF486, ZNF519, ZNF628, ZNRF1
